Paper: PMC5787126
Gene lists read by software from the paper's tables and supplementary files (Rummagene). Names were converted to human gene symbols, whatever the organism studied; row order is not kept.

Column: fimmu-09-00037.nxml--Target_mRNA
Caption: Technology, was performed using SYBR green (Takara) and primer pairs as listed in Table **1**  Primers used in this studyHumanGAPDHTNFAIL1BIL6IL23AIL12AIL12BIL10FOLR2SLC40A1HMOX1ALDH1A2INHBACLEC5A
Genes (14): ALDH1A2 CLEC5A FOLR2 GAPDH HMOX1 IL10 IL12A IL12B IL1B IL23A IL6 INHBA SLC40A1 TNF
